Paper: PMC11785723 (part 4 of 4)
Source: Rummagene, which extracts columns of genes from supplementary tables. Genes are given as human symbols even where the study used another organism, and not in the table's order.

Column: 41419_2025_7386_MOESM3_ESM.xlsx-TableS10-Unnamed_1
Genes (2278): A2ML1 ABCA1 ABCA10 ABCA12 ABCA4 ABCA5 ABCB4 ABCB6 ABCC6 ABCE1 ABCG1 ABTB2 ABTB3 ACADL ACAP1 ACKR3 ACMSD ACOX2 ACP3 ACSL5 ACSM3 ACSS3 ACTBL2 ACTN2 ADAM12 ADAM18 ADAM8 ADAMTS10 ADAMTS12 ADAMTS14 ADAMTS15 ADAMTS16 ADAMTS9 ADAP1 ADARB2 ADCK1 ADCY4 ADCY8 ADGRA2 ADGRB1 ADGRB2 ADGRL3 ADH6 ADISSP ADM ADORA1 ADORA2A ADORA2B ADRA1D ADRB1 AFAP1L1 AFAP1L2 AFF2 AFF3 AGMAT AGPAT5 AGPS AGR3 AGRN AHNAK2 AICDA AIFM1 AJAP1 AK4 AKAP12 AKAP5 AKR1B1 AKR1B10 ALDH1A1 ALDH1A3 ALDH1L1 ALDH3A2 ALDH5A1 ALDH8A1 ALDOA ALDOC ALKAL2 ALOX12B ALOX15B ALOX5AP ALOXE3 ALPK3 ALPL AMIGO2 AMN AMPD3 ANG ANGPTL1 ANGPTL2 ANGPTL4 ANGPTL6 ANK1 ANK3 ANKRD2 ANKRD22 ANKRD33 ANKRD34B ANKRD35 ANKRD36 ANKRD36C ANKRD37 ANKRD44 ANKRD45 ANKRD9 ANKZF1 ANLN ANO5 ANO6 ANO7 ANXA13 ANXA2R AOAH AP1S2 AP3S1 APAF1 APBA2 APCDD1L APLN APLP1 APOBEC3A APOBEC3B APOL1 AQP4 AQP9 AR ARAP1 AREG ARFGEF3 ARHGAP11A ARHGAP22 ARHGAP24 ARHGAP26 ARHGAP30 ARHGAP31 ARHGAP45 ARHGAP6 ARHGDIB ARHGEF26 ARHGEF37 ARHGEF39 ARHGEF40 ARID3A ARID5A ARK2C ARL10 ARLN ARMC7 ARRDC2 ARRDC3 ARTN ASB2 ASCL2 ASF1B ASGR1 ASPM ASRGL1 ASS1 ASXL3 ATAD2 ATF3 ATF5 ATG16L2 ATIC ATOSB ATP12A ATP13A3 ATP1B1 ATP2B4 ATP6V0A4 ATP6V0D2 ATP6V0E2 ATP6V1C2 ATP8A1 ATR ATRNL1 ATXN1 AUNIP AUTS2 B3GALT4 B3GALT5 B3GNT4 B3GNT5 B3GNT7 B4GALNT1 B4GALNT2 B4GALNT4 B4GALT7 BACH1 BAG2 BAIAP3 BARX1 BARX2 BASP1 BATF3 BBC3 BBOX1 BCKDK BCL2A1 BCL2L15 BCL2L2 BCO1 BDKRB2 BEAN1 BEND3 BEND5 BEND6 BEST3 BEST4 BFSP1 BHLHA15 BHLHE40 BHLHE41 BID BIK BIN1 BIRC3 BIRC5 BIVM BLM BMF BMP2 BNIP3 BNIP3L BNIP5 BOC BOP1 BPGM BPNT2 BRCA1 BRK1 BSCL2 BSPRY BTG1 BTN2A1 BTN2A2 C11orf96 C15orf62 C16orf89 C17orf58 C1QL2 C1QL3 C1QL4 C1QTNF1 C1QTNF6 C1R C1S C1orf21 C1orf226 C1orf53 C1orf74 C2CD4A C2orf72 C3 C4BPA C5 C6orf141 C7orf57 C8orf58 CA10 CA12 CA3 CA5B CA8 CA9 CABCOCO1 CABLES1 CACHD1 CACNA1I CACNB4 CADPS2 CALCR CALCRL CALHM6 CAMK1D CAMK2D CAMK2N1 CAND2 CAPN12 CAPN14 CAPN8 CARHSP1 CARMIL3 CASKIN1 CASKIN2 CASP14 CASP5 CASR CATSPERZ CAV1 CAVIN2 CBLN3 CC2D2A CCDC160 CCDC184 CCDC80 CCDC85C CCK CCL2 CCL20 CCL22 CCL28 CCL3 CCL4 CCL4L1 CCL5 CCN4 CCNA2 CCNB1 CCNB2 CCNE2 CCNG2 CCNI2 CCR10 CCR9 CCSAP CD164L2 CD1D CD200 CD209 CD274 CD300A CD34 CD38 CD40 CD44 CD55 CD69 CD82 CD83 CDA CDC20 CDC25A CDC42EP5 CDC45 CDC6 CDCA2 CDCA3 CDCA5 CDCA7 CDCA8 CDCP1 CDH13 CDH5 CDHR1 CDIN1 CDK18 CDK19 CDK5R2 CDKL1 CDKN1A CDKN2B CDKN2D CDKN3 CDON CDSN CDT1 CDYL2 CEACAM1 CEACAM5 CEACAM7 CEBPB CEBPD CELF2 CEMIP CENPA CENPE CENPF CENPM CENPN CENPP CENPU CEP250 CEP41 CEP55 CEP78 CERKL CERS1 CES3 CFAP20DC CFAP251 CFAP58 CFAP96 CFB CFD CFH CFLAR CFTR CH25H CHAC2 CHAF1B CHAMP1 CHD5 CHDH CHI3L1 CHI3L2 CHN2 CHRDL1 CHRM3 CHRNA4 CHST1 CHST10 CIART CIMAP1B CKAP4 CKB CLCN4 CLCN5 CLDN11 CLDN12 CLDN19 CLDN2 CLDN4 CLDN7 CLDND1 CLEC2B CLEC4E CLK3 CLMB CLSPN CLTCL1 CMBL CMTM3 CNGA1 CNGB1 CNOT12 CNOT8 CNTNAP1 COA7 COL11A1 COL13A1 COL14A1 COL16A1 COL21A1 COL22A1 COL24A1 COL25A1 COL4A6 COL6A2 COL7A1 COL9A2 COLEC10 COLGALT2 COXFA4L3 CP CPA4 CPA6 CPAMD8 CPED1 CPM CPNE4 CPT1A CPXM1 CPXM2 CRABP2 CRACD CRACDL CREBRF CREG2 CRIPTO CRISPLD1 CROT CRTAC1 CRYBG3 CSDC2 CSF1 CSF1R CSF2 CSF3 CSRNP1 CSRNP3 CSRP2 CTAGE4 CTDSP1 CTHRC1 CTSB CTSE CTSS CTXN2 CXCL1 CXCL10 CXCL11 CXCL12 CXCL14 CXCL16 CXCL2 CXCL3 CXCL5 CXCL6 CXCL8 CXCR4 CYB5R2 CYBA CYGB CYP26A1 CYP26C1 CYP2C9 CYP3A4 CYP3A5 CYYR1 DAB1 DAB2IP DACH1 DACT1 DAGLA DAPK2 DAPK3 DAPP1 DBF4 DCAF12L2 DCAF17 DCDC2 DCLK1 DCN DDAH1 DDIAS DDIT4 DDIT4L DDN DDR1 DDX10 DDX41 DEFB1 DEFB4A DEFB4B DEGS2 DENND1C DENND2B DENND2D DENND5A DEPDC1 DEPDC1B DEPDC7 DEPP1 DEPTOR DFFB DHDH DHRS11 DHRS13 DHX29 DIAPH2 DIAPH3 DIPK1A DIPK2A DIRAS2 DIS3L DKK1 DLGAP5 DLK2 DMD DNAAF4 DNAH17 DNAH3 DNAI3 DNAJB2 DNAJB9 DNAJC22 DNAJC5B DNAJC6 DNER DNM3 DNMT1 DOCK10 DOCK8 DOK3 DOK7 DOLK DPCD DPYSL4 DRC10 DSC2 DSCC1 DSE DSEL DTD2 DTL DTNA DTNB DUOX2 DUSP1 DUSP10 DUSP5 DYSF E2F1 E2F2 E2F8 EBI3 ECE1 EDEM1 EDN1 EDN2 EDNRA EEF1A2 EEF1AKMT3 EEF2KMT EEPD1 EFCAB12 EFEMP2 EFHB EFHD1 EFNA1 EFNA3 EGLN1 EGLN3 EHD3 EID3 EIF2B3 EIF4EBP1 ELAVL2 ELL ELL2 ELMO3 ELOVL4 EME1 EML5 EML6 EMP2 EMX1 ENAM ENDOD1 ENO2 ENO3 ENPEP ENPP2 ENPP3 ENPP6 ENTPD2 EPCIP EPGN EPHA1 EPHA3 EPHA6 EPHB1 EPHB3 EPHX1 EPHX2 EPHX3 EPM2A EPN3 EPOP EPS8L3 ERCC6L EREG ERFE ERICH2 ERN1 ERO1A ERP27 ERRFI1 ERVMER34-1 ESCO2 ESPN ESRRG ETS1 ETV1 EVA1C EXO1 EXOC3L2 EXOC3L4 EXOG F2 F2RL2 F3 FA2H FABP3 FADS3 FAM110C FAM111B FAM117B FAM120C FAM131B FAM131C FAM13A FAM13C FAM153A FAM162A FAM169A FAM171B FAM177B FAM216A FAM219A FAM222A FAM234B FAM47E FANCI FARSB FAS FAXC FBXL16 FBXO15 FBXO17 FBXO27 FBXO41 FBXO5 FCAMR FCGBP FCRLA FDX2 FDXACB1 FEM1C FEZ1 FFAR2 FGF11 FGF18 FGF9 FGFR2 FGFR4 FGL2 FH FHDC1 FHL1 FHL2 FHOD1 FIBCD1 FIGN FILIP1 FKBP5 FKBP7 FLG FLNB FLOT1 FLT1 FN1 FNBP1 FNDC3B FOLR3 FOXC2 FOXH1 FOXJ1 FOXL1 FOXM1 FOXN3 FOXQ1 FOXRED2 FRAT1 FREM2 FRMD6 FRMD8 FSCN1 FSCN2 FSD1L FSTL3 FTH1 FUT2 FUT3 FUT4 FUT8 FXYD6 FYB1 FYN FZD10 FZD2 FZD4 FZD5 FZD7 FZD8 FZD9 G0S2 G6PD GABRA2 GABRE GABRP GADD45G GAL3ST1 GAL3ST3 GALM GALNT10 GALNT15 GALNT18 GALNT9 GAPDH GAS2L2 GATA2 GBE1 GBP2 GBP4 GBP5 GCGR GCKR GCNT3 GCSH GDA GDNF GDPD5 GEMIN7 GFPT2 GFRA2 GGCT GGT6 GINS1 GINS2 GINS4 GIPC2 GIPR GJA3 GJA4 GJA5 GJB1 GJB2 GJB3 GJB4 GJC1 GJC2 GK GLS2 GLT8D2 GLTP GLYATL1 GLYATL2 GMPR GNA15 GNAL GNG11 GOLGA7B GOLGA8A GOLGA8G GOLGA8M GOLGA8N GOLGA8R GOLT1A GPATCH4 GPBAR1 GPC4 GPD1 GPD1L GPER1 GPI GPR141 GPR143 GPR146 GPR155 GPR176 GPR27 GPR3 GPR37L1 GPR63 GPR68 GPRC5A GPRC5B GPRIN2 GPSM3 GPT2 GPX2 GPX3 GRAMD2A GRB14 GRIA3 GRID1 GRIN2D GRIN3B GRK5 GRM7 GSAP GSDME GSG1 GSR GSTK1 GSTM3 GSTM4 GTF2H2C GTPBP2 GUCY1A2 GUCY2D GYS1 H2AC18 H2AC19 H2BC5 HABP2 HAGH HAND1 HAS2 HASPIN HAUS1 HAUS8 HBA1 HCAR1 HCFC1R1 HCK HCN3 HDAC9 HDGF HEATR5A HECW2 HELLS HEPHL1 HERC3 HES4 HES6 HEY1 HGD HGH1 HHLA1 HHLA2 HIBCH HIF1A HILPDA HIVEP2 HK2 HLA-A HLA-B HLA-C HLA-DMB HLA-DPB1 HLA-DQA1 HLA-E HLA-G HLF HLX HMBS HMGCL HMGN5 HMMR HMOX1 HNMT HOGA1 HOXA13 HOXD11 HOXD8 HP HPCA HPCAL4 HPDL HPGD HPN HRCT1 HS3ST1 HSD11B1 HSD11B2 HSD17B14 HSF4 HSH2D HSPA13 HSPA2 HSPB2 HSPH1 HYAL3 HYKK ICAM1 ICAM4 ICAM5 ICOSLG IDE IDH3A IER3 IER5 IFI27 IFI6 IFIT1 IFNAR2 IFNGR1 IFNGR2 IFNLR1 IGDCC4 IGF2 IGFBP1 IGFBP2 IGFBP3 IGFBP5 IGFL1 IGFN1 IGLON5 IGSF10 IGSF9B IKBIP IKBKE IKZF1 IL10RA IL11 IL12A IL12RB2 IL13RA2 IL17C IL18 IL19 IL1A IL1B IL1R2 IL1RAP IL1RN IL23A IL2RG IL31RA IL32 IL36A IL36G IL36RN IL4I1 IL6 IL7 INA INHA INHBA INHBE INPP5J INSIG1 INSIG2 INSR INSYN1 INTS6L IPMK IQUB IRAK2 IRAK3 IRF4 IRF6 IRS2 ISG20 ISM1 ISM2 ITGA10 ITGA2B ITGA5 ITGB2 ITGBL1 ITPKB ITPKC ITPR1 ITPRID1 IZUMO4 JAG1 JAG2 JAK3 JAKMIP3 JAM2 JARID2 JMJD6 JUNB JUND KANK2 KANK3 KBTBD6 KBTBD8 KCNC3 KCND3 KCNH1 KCNH3 KCNIP1 KCNIP4 KCNJ1 KCNK1 KCNK12 KCNK13 KCNK15 KCNK3 KCNK9 KCNMA1 KCNN2 KCNN3 KCNN4 KCNQ3 KCNQ5 KCNS1 KCTD11 KCTD16 KDM2B KDM3A KDM4C KDM6B KDM7A KIAA0513 KIAA1549L KIF11 KIF15 KIF18A KIF18B KIF20A KIF20B KIF21B KIF23 KIF24 KIF26B KIF4A KIF4B KIF5C KISS1R KIT KITLG KL KLC3 KLF4 KLF6 KLF7 KLHDC7A KLHDC7B KLHL13 KLHL3 KLHL35 KLK13 KLK5 KLK6 KLK7 KLRG1 KLRG2 KMO KNL1 KPNA2 KPNA7 KRABD4 KREMEN2 KRT16 KRT17 KRT222 KRT23 KRT25 KRT34 KRT78 KRT81 KYNU L3MBTL4 LACTB2 LAMA1 LAMA2 LAMA3 LAMB3 LAMB4 LAMC2 LAMP3 LANCL3 LAPTM5 LARGE2 LARS2 LAYN LBH LBP LCN2 LCP1 LDAF1 LDB2 LDHA LDHB LDHD LDLRAP1 LEFTY1 LEPR LETM2 LGALS1 LGALS8 LGI2 LHFPL2 LHX1 LHX5 LIAT1 LIF LINGO2 LINGO3 LIPC LIPG LIX1 LMAN1 LMCD1 LMNB1 LMO1 LMTK1 LNPK LONP1 LONRF2 LOX LOXL2 LPAR6 LPCAT1 LPL LRAT LRP1 LRRC10B LRRC17 LRRC19 LRRC2 LRRC20 LRRC3 LRRC7 LRRC75A LRRC8B LRRCC1 LRRN1 LRRN4 LSM10 LSS LST1 LTB LTB4R LTB4R2 LTV1 LVRN LY6K LYN LYPD1 LYPD3 LZTS1 LZTS2 MAB21L3 MAFB MAFF MALL MAMDC4 MAN1A1 MANSC1 MAP1A MAP1LC3B MAP1LC3B2 MAP2 MAP2K1 MAP2K6 MAP3K13 MAP3K15 MAP3K8 MAP6D1 MAP7D2 MAPK4 MAPK7 MAPK8IP3 MAPKAPK3 MAPT MARCHF3 MARCKS MARCO MARS2 MASP1 MAST1 MAST4 MBNL3 MCHR1 MCM10 MCM3 MCM4 MCM5 MCM6 MCM9 MDGA1 MECOM MED12L MEF2C MEFV MERTK MEST METAP1D MFAP3L MFNG MFSD2A MGAT3 MIA2 MIMS1 MINDY1 MIOX MKI67 MMACHC MMEL1 MMP1 MMP10 MMP14 MMP25 MMP3 MMP7 MMS22L MNMIP1 MOAP1 MOK MON1A MOXD1 MPI MPP1 MPP2 MPP7 MPV17L MPV17L2 MPZL2 MREG MRGBP MRPL24 MRPS6 MSANTD3 MSANTD3-TMEFF1 MSMP MSTO1 MT-ATP6 MT-ATP8 MT-CO3 MT-ND1 MT1X MT2A MT3 MTARC1 MTERF2 MTHFD1 MTMR11 MTNR1A MUC21 MUC22 MUC4 MUCL3 MVB12B MXD1 MXI1 MYADM MYBL1 MYBL2 MYBPC2 MYDGF MYL3 MYO1B MYO7B N4BP3 NAB1 NAB2 NACAD NADSYN1 NAGS NAMPT NAP1L2 NAP1L3 NARF NAV3 NCALD NCAPG NCAPH NCCRP1 NCF2 NCKAP5 NCKIPSD NDC80 NDNF NDP NDRG1 NDRG2 NDRG4 NDUFAF4 NEBL NECTIN4 NEDD9 NEFM NEIL3 NEK10 NEK2 NEK5 NETO1 NEXMIF NEXN NF2 NFATC4 NFIA NFIL3 NFIX NFKB1 NFKB2 NFKBIA NFKBID NFKBIE NFKBIZ NGEF NGLY1 NIBAN2 NID1 NIM1K NIPAL4 NKAIN1 NKX3-1 NLGN4Y NMB NME5 NMNAT2 NMUR2 NNMT NOD2 NOG NOL3 NOL6 NOLC1 NOP2 NOP56 NOS2 NOSTRIN NOTCH3 NPAS3 NPBWR1 NPHS1 NPL NPM3 NPPB NPR3 NPTX2 NPY1R NQO1 NR0B1 NRG1 NRG2 NRG3 NRG4 NRGN NRIP3 NRN1 NRP2 NTN1 NUAK1 NUMBL NXNL2 NXPE2 NYAP1 NYAP2 OAS2 OBSCN OGDHL OGFRL1 OLFM4 OLFML2A ONECUT2 ONECUT3 OPN3 OPTN OR12D2 ORAI3 ORC5 ORC6 OSCAR OSGIN2 OSMR OVOL1 OVOL2 OXR1 P2RX4 P2RY11 P4HA1 P4HA2 P4HB PADI2 PAG1 PAIP2 PAIP2B PALM3 PAM PANK1 PANX1 PANX2 PAPPA PAPPA2 PAPSS2 PAQR8 PARM1 PAX8 PBK PCDH10 PCDH20 PCDH7 PCDH8 PCDHGA12 PCDHGC3 PCDHGC4 PCDHGC5 PCED1B PCLAF PCNA PCOLCE2 PCP2 PCP4L1 PDE10A PDE1A PDE4C PDE5A PDE7B PDGFRA PDGFRL PDK1 PDK2 PDK3 PDK4 PDLIM2 PDLIM4 PDSS1 PDZD4 PDZD7 PDZK1 PDZK1IP1 PEG10 PELI1 PER3 PERP PEX1 PFAS PFKFB3 PFKFB4 PFKL PFKP PGBD5 PGK1 PGLYRP2 PGLYRP4 PGM1 PHACTR3 PHLDA3 PI3 PIAS2 PIEZO1 PIGA PIGR PIGW PIK3AP1 PIK3IP1 PIK3R1 PIK3R3 PILRA PIM1 PIM2 PIM3 PIMREG PIP PIP5K1B PIP5KL1 PIWIL4 PKIB PKMYT1 PKP1 PLA2G2F PLA2G4A PLA2G4C PLA2G4E PLAAT4 PLAT PLAUR PLCB4 PLCE1 PLCH1 PLCH2 PLEKHA2 PLEKHA6 PLEKHO1 PLIN2 PLK1 PLOD2 PLPP3 PLPP4 PLPPR5 PLS1 PLSCR1 PLSCR4 PLTP PLXDC2 PLXNA3 PLXNA4 PLXNB3 PML PMP22 PMS1 PNCK PNMA2 PNPO PNPT1 PNRC1 POC1B-GALNT4 POFUT4 POGLUT2 POLE2 POLQ POLR1B POLR1G POLR3B POLR3K POMZP3 POP5 POU2F2 POU2F3 POU5F1 PPARD PPARGC1B PPAT PPBP PPFIA3 PPFIA4 PPIL6 PPL PPM1J PPP1R13L PPP1R14C PPP1R15A PPP1R16A PPP1R1B PPP1R3B PPP1R3C PPP1R3E PPP1R3G PPP2R2C PPP2R5B PPP4R4 PRCD PRDM1 PRDX4 PRELID2 PREX2 PRIM1 PRIMA1 PRKACB PRKD3 PRMT3 PRMT7 PRODH PROM2 PROSER2 PRPS1 PRR15L PRSS23 PRSS35 PRSS36 PRSS53 PRSS8 PRTN3 PRXL2B PSG4 PSIP1 PSMC3IP PSMG1 PSTPIP2 PTAFR PTCHD1 PTGR1 PTGS1 PTGS2 PTH1R PTH2R PTK2B PTPN13 PTPRF PTPRH PTPRN PTPRR PTPRU PTTG1IP PTX3 PXDN PYCR3 QPCT QPCTL QSOX1 QTGAL R3HDM1 RAB19 RAB20 RAB24 RAB33A RAB3IL1 RAB42 RAB6B RAB8B RAB9A RAC2 RAD51AP1 RAD54L RALGDS RALGPS1 RAP2A RAP2B RAPGEF4 RAPGEF5 RARA RARRES1 RASA4 RASA4B RASAL1 RASAL3 RASD2 RASGEF1B RASGRP1 RASL10B RASL11B RASSF2 RASSF4 RASSF6 RASSF9 RBMS3 RBPJ RBPMS2 RCN3 RDH10 RDM1 REL RELA RELB RELT REPS2 RERG RET RETREG1 RFC3 RFLNA RGCC RGPD6 RGS2 RGS4 RGS9 RHBDF2 RHBDL2 RHCG RHEX RHOD RHOU RHOV RIMBP3 RIMKLA RIMKLB RIMS1 RIOK3 RIPK2 RIPOR2 RIPPLY3 RIT1 RLF RLN2 RNASE4 RNASET2 RND1 RND3 RNF122 RNF128 RNF144A RNF144B RNF149 RNF157 RNF183 RNF187 RNF19B RNF208 RNF223 RNF24 RNFT2 RNMT ROPN1L RORA RORC ROS1 RPP40 RPS6KL1 RRAGA RRAGD RRM2 RRP12 RRP15 RRP9 RRS1 RSAD2 RSPH4A RSPH9 RTN2 RTN4IP1 RTN4R RTN4RL2 RUNDC3A RUNDC3B RUVBL1 RXFP1 RYBP S100A10 S100A12 S100A14 S100A2 S100A7 S100A8 S100A9 S100P S1PR1 S1PR3 S1PR4 SAA1 SAA2 SAA4 SACK1A SACK1D SACK1E SAMD14 SAMD4A SAMD8 SAMTOR SAP30 SARDH SAT1 SAV1 SAXO6 SBSN SBSPON SCARA3 SCARF1 SCD SCFD2 SCGB2A1 SCLT1 SCLY SCN3A SCN3B SCN4B SCN5A SCN7A SCN9A SCNN1B SCNN1D SCNN1G SCTR SDC4 SDCBP2 SDK1 SEC14L2 SEC14L4 SEC14L5 SEC14L6 SEC24A SEC61G SELENBP1 SELENOP SELL SELP SEMA6D SEMA7A SEPTIN3 SEPTIN5 SERPINA3 SERPINA5 SERPINA6 SERPINB1 SERPINB2 SERPINB3 SERPINB4 SERPINB7 SERPINB9 SERPINE1 SERTAD2 SERTAD4 SETD1B SETMAR SFRP1 SFTPD SFXN2 SFXN5 SGK2 SGPP2 SH2B2 SH3GL1 SH3GL3 SHANK1 SHB SHCBP1 SHMT1 SHROOM2 SIGLEC1 SIK1 SIM1 SIRPB1 SIRPB2 SIRPD SIX1 SKA1 SKA3 SLAIN1 SLC11A2 SLC12A1 SLC12A2 SLC12A3 SLC14A1 SLC14A2 SLC15A1 SLC15A2 SLC15A4 SLC16A1 SLC16A10 SLC16A12 SLC16A14 SLC16A3 SLC16A6 SLC16A8 SLC16A9 SLC17A1 SLC17A4 SLC17A8 SLC18A2 SLC18B1 SLC19A3 SLC1A3 SLC22A2 SLC22A4 SLC25A19 SLC25A35 SLC25A36 SLC25A37 SLC25A42 SLC25A44 SLC25A45 SLC26A2 SLC26A9 SLC27A2 SLC27A3 SLC28A1 SLC28A3 SLC29A4 SLC2A1 SLC2A13 SLC2A14 SLC2A3 SLC2A5 SLC2A6 SLC30A10 SLC30A2 SLC30A4 SLC31A2 SLC35E1 SLC35F6 SLC35G1 SLC37A1 SLC37A2 SLC38A11 SLC39A14 SLC39A8 SLC41A2 SLC43A3 SLC44A4 SLC46A1 SLC47A1 SLC47A2 SLC48A1 SLC4A4 SLC5A1 SLC5A3 SLC5A6 SLC6A13 SLC6A14 SLC6A8 SLC7A14 SLC7A2 SLC7A5 SLC7A7 SLC8A2 SLC8A3 SLC8B1 SLC9A3 SLC9A4 SLCO2A1 SLCO2B1 SLCO4A1 SLCO5A1 SLFN13 SLFN5 SLITRK5 SLPI SMAD3 SMAD9 SMIM24 SMOC2 SNAPC5 SNCAIP SNCB SNPH SNTA1 SNX33 SOD2 SORL1 SOSTDC1 SOX2 SP110 SP140 SP5 SPA17 SPAG4 SPAG5 SPAG9 SPARC SPATA17 SPC24 SPC25 SPEF1 SPINT1 SPMAP2 SPOCD1 SPON2 SPRR1B SPRR2A SPRR2D SPRR2E SPRR2F SPRTN SPSB1 SPSB2 SPTBN4 SPTBN5 SPX SRGAP3 SRPX SSBP2 SST SSTR5 SSX2IP ST3GAL1 ST6GAL2 ST8SIA4 STAC STAT5A STBD1 STC1 STC2 STEAP1 STK32A STK33 STOML1 STOX1 STUM STX11 STXBP4 SUCNR1 SULT4A1 SUN2 SUOX SUSD1 SUSD6 SV2A SYDE1 SYNGR3 SYNJ1 SYT10 SYT13 SYT7 SYTL2 SYTL3 TACC3 TAF9B TAGLN3 TAL1 TAMALIN TANC2 TBC1D30 TBC1D31 TBC1D3F TBC1D8B TBC1D9B TBX19 TBX3 TCAF2 TCEA3 TCHP TCN1 TCP11L2 TEDC2 TENM1 TENT5A TENT5B TESC TET1 TFAP2B TFPI TFPI2 TFR2 TGFB1I1 TGFBI TGFBR1 TGFBRAP1 TGM1 TGM2 TGM4 TGM5 THAP10 THBD THBS1 THEM4 THEMIS2 THSD1 TICAM1 TIGD2 TIMELESS TIMP3 TINF2 TIPIN TLCD1 TLCD3A TLE6 TLL1 TLR2 TLR4 TLR5 TM4SF1 TM4SF19 TM4SF4 TMBIM1 TMC8 TMCC3 TMEFF1 TMEM132A TMEM138 TMEM140 TMEM144 TMEM158 TMEM171 TMEM200A TMEM233 TMEM252 TMEM255A TMEM40 TMEM44 TMEM45A TMEM45B TMEM47 TMEM74B TMEM86A TMEM91 TMEM92 TMIE TMOD1 TMPO TMPRSS2 TMPRSS3 TMSB10 TMT1A TMT1B TNF TNFAIP2 TNFAIP3 TNFAIP6 TNFAIP8 TNFRSF10D TNFRSF11A TNFRSF11B TNFRSF14 TNFRSF18 TNFRSF1B TNFRSF21 TNFRSF9 TNFSF13B TNFSF14 TNFSF18 TNIP1 TNIP3 TNNC1 TNNT1 TNS4 TOE1 TOP2A TOR3A TP53BP2 TPCN1 TPD52L1 TPI1 TPPP TPRA1 TPX2 TRADD TRAF1 TRAF3 TRAPPC14 TRHDE TRIB3 TRIM16 TRIM36 TRIM9 TRIP13 TRMT9B TROAP TRPC6 TRPM8 TRPT1 TRPV3 TSEN2 TSHZ1 TSKU TSNARE1 TSPAN33 TSPAN5 TTC29 TTC9 TTK TUBB2B TUBB4A TUSC1 TVP23A TYMP UAP1L1 UBD UBE2O UBE2Q2 UBE2T UBTD2 UBXN10 UCN2 UGCG ULK1 UNC119 UNC13A UNC5B UNC5CL UNCX UPP1 UQCC2 URB2 USH1C USP13 USP2 UTP20 VAT1L VAV3 VCAN VEGFA VEGFB VEGFC VEPH1 VGLL3 VIM VKORC1 VLDLR VNN1 VNN2 VPS37D VSIG1 VSTM2A VWA8 WDR17 WDR35 WDR4 WDR45B WDR54 WDR62 WDR72 WDR76 WDR90 WFDC12 WFDC2 WFDC3 WFDC5 WFIKKN1 WFS1 WNK4 WNT10A WNT10B WNT4 WNT5A WNT6 WNT7B WNT9A WSB1 WTAP XDH XRCC2 XRCC3 YEATS2 YPEL1 YPEL2 YPEL4 ZBTB25 ZBTB46 ZBTB7C ZC3H11D ZC3H12A ZC3H12C ZCCHC2 ZDBF2 ZDHHC9 ZEB2 ZFP42 ZFP57 ZIC2 ZMYND15 ZNF160 ZNF217 ZNF239 ZNF26 ZNF267 ZNF292 ZNF30 ZNF318 ZNF362 ZNF367 ZNF385B ZNF385C ZNF395 ZNF469 ZNF470 ZNF541 ZNF667 ZNF684 ZNF704 ZNF710 ZNF790 ZNF81 ZNF827 ZNF841 ZNF878 ZNRF1 ZRANB3 ZSWIM4 ZSWIM5 ZWILCH ZWINT
